Source: Rummagene, which extracts columns of genes from supplementary tables. Genes are given as human symbols even where the study used another organism, and not in the table's order.

Genes (19): KRT17, KRT27, KRT23, KRT10, KRT15, KRT5, KRT14, KRT26, KRT24, KRT1, KRT18, KRT20, KRT7, KRT16, KRT19, KRT3, KRT25, KRT9, KRT4
Column: pone.0150442.s002.xlsx-diurnal_experiment-Unnamed_1
Caption: Cadmium Concentrations.(XLSX)  Click here for additional data file

Paper: PMC4774997
